Paper: PMC11148436
Source: Rummagene, which extracts columns of genes from supplementary tables. Genes are given as human symbols even where the study used another organism, and not in the table's order.

Column: Table_1.docx-0-Gènes
Genes (7): CD163, LILRB2, CR1, MRC1, LILRB1, TLR2, CD36
